Paper: PMC6357748 (part 2 of 3)
Source: Rummagene, which extracts columns of genes from supplementary tables. Genes are given as human symbols even where the study used another organism, and not in the table's order.

Column: aau9223_Table_S3.xlsx-CD4_T_-_DE-Unnamed_0
Caption: http://advances.sciencemag.org/cgi/content/full/5/1/eaau9223/DC1
Genes (2381): BANF1, GADD45B, RPL18, ARL6IP1, ATM, LILRA3, AKAP9, FCF1, CD58, MRPL55, IDO1, ASTN2, MCPH1, IER5, ANXA7, HLA-DRB5, CLEC4E, ZMAT3, BCCIP, ATP6V0D1, RPL21, RNF216, TOB1, ZC3H4, MITD1, IDS, RGCC, PGM2L1, DOCK10, MED13, ZNF706, PPM1K, HMGB2, PSMD7, MPIG6B, FKBP5, TGFBI, BIN2, IL1B, BOD1L1, NDUFA3, YPEL5, PARP8, COX6B2, HSPE1, JUNB, ATXN7, RPLP0, GGNBP2, MCUR1, ATP6V0B, CFLAR, PIM2, OCLN, IRF1, GCC2, SCIMP, WAPL, YTHDF2, SYK, TMEM209, MPRIP, RHOQ, ENO1, EVL, SERPINB9, TBC1D24, KDSR, NIPSNAP2, PTS, RUBCN, SS18, SLC12A6, STEEP1, THUMPD1, SARNP, DDX24, CCND3, PPP1CA, PNISR, CASP8, PGGT1B, SNRPG, TLE4, AK3, ATRAID, CHD2, TACC1, JUND, ITGA4, RPS27, MRPS18C, ABRACL, PRPF8, TXNL4A, GBP2, DAD1, RPL29, NOP58, SAMD8, RPL41, PFDN2, IFT20, BHMT2, RPS27L, ELOB, CCPG1, BACC1, C16orf54, SCAF8, RGS10, CXCR4, GPR183, SYNGR2, ISG20, RAP2C, ING3, LGALS2, IL17RA, PTP4A1, VIM, SERINC1, BRK1, CEP68, ANP32B, GGPS1, MTIF3, COPB1, AFMID, CLEC2B, HLA-DQA1, SNRPB, ZNF430, RIT1, IQGAP1, AKAP13, ZKSCAN3, TMSB10, SRP9, AGTRAP, OTUB1, DEF8, KCNJ5, MARK3, NFATC2IP, FNBP1, SRP72, FKBP3, TRPV1, ZNFX1, ACSL1, AIF1, CELF1, RAB11FIP1, IKZF3, EGR1, CCSER2, TOMM5, MRPL51, RPS5, CD44, IQSEC1, ERAP2, ARL6IP4, ACTR3, DUSP1, TPR, CTSS, FBXO9, TRAPPC2L, MICOS13, YWHAE, GLG1, ZNF805, H2AC18, PRPF38B, ADSS2, SFT2D1, PECAM1, RAB27A, SAT2, LRRC57, RPS4X, PLAAT4, TMEM230, RHOA, SDHD, COMMD6, HERPUD1, SGTB, NDUFB3, FCAR, WASHC2C, PPIA, ZNF850, SERBP1, STAT6, VCL, NDUFA1, MAP3K8, NT5C2, COX7A2, NLRP1, HSD17B10, SLIRP, WARS1, C6orf62, VCP, ZYG11A, PDCD6, BACH1, MAT2B, CTSD, PLEKHG2, RAP2B, CCND2, ZNHIT1, CAMK1D, ULK2, DAZAP2, UFC1, JMJD6, PLEK, LPGAT1, ZNF106, RSL1D1, PRELID1, TUBA4A, MBNL1, CD68, TMPO, PGRMC1, ATP5MK, CYB5R3, RAB5A, NARS1, PLIN2, FRYL, RBM33, TAPBP, TM9SF3, PLAUR, MRPL57, CD4, ADAMTS4, UFM1, VPS29, RWDD1, COA1, SRSF3, CDK5RAP3, MEF2C, KLF4, EVI2B, MTSS1, RPAIN, PLBD1, HLA-DPB1, ZNF814, DTD2, GBP4, UTP11, PNRC1, PARVG, ZNF557, GIMAP7, SNX3, SLC50A1, ESYT2, SREK1, ROCK1, MDM4, NOP53, G3BP2, GRPEL1, RPS27A, MAP7D3, RPL8, PPP2R5C, ATP6V1B2, LRRC25, LILRB2, ATP5ME, BAZ1A, PSMB9, PKM, EIF5B, EDEM1, RBM22, DDX18, TMEM127, ATP6AP2, PSMB2, RPS20, JOSD1, POMP, CLCC1, EIF3H, TSLIG1, TOR1AIP1, TRAF3IP2, C5AR1, NDUFB11, ATP6V1F, CCDC47, FOXN3, RPL23A, SET, PAFAH1B2, MAP2K1, HNRNPU, RNASET2, LARP7, L1TD1, MESD, VMP1, IVNS1ABP, CHRNB1, RPL35, DIS3L, HNRNPA3, EIF3I, LNX2, CNOT8, PELI1, SEMA4D, ORMDL1, SAMHD1, DHX30, NXPE3, RPL6, PRKCB, ARHGDIB, CNPY3, ICA1L, SSR2, ELF1, RBBP6, UBE2G2, SDHB, IGBP1, LRRC58, ATG3, GNAI2, RBPJ, DHX36, FDPS, LRRC47, TXN, CA5B, ZBTB8A, PLIN3, RBBP5, TRAPPC5, DNAJA2, ITGAE, RPS7, POLR2J, KIAA1191, TANGO2, NOP10, SRRM2, PTP4A2, FBXW7, CSF3R, SF3B5, CHD1, MEAF6, POLR3GL, MNDA, GCHFR, ZNF451, STRAP, MRPL42, IFNLR1, OSTC, CNNM3, ARGLU1, SUMO2, BRD10, NCOA1, RPL24, EIF4B, GCA, RIN2, TBL1XR1, GCLM, LY86, RIPOR2, LDAF1, QPCTL, C18orf32, GNLY, STAG2, ORMDL2, ATP2B1, SH3BGRL, CHST11, HMGN3, SP110, STAT3, GABARAP, OPA3, FTH1, TRPM7, HSP90AB1, NCOA3, PPCS, LYRM7, DYNLL1, COX16, ZFHX3, SELENOW, VPS35, MSN, S1PR2, IDI1, TMEM167A, SCO2, ETS2, SLC25A15, RPL23, SCD5, NSRP1, HLA-DMA, LEPROT, RPL12, RPL34, SGK1, PGK1, PTBP1, TYROBP, FAAP20, NFIL3, CWF19L2, GDPD1, RPS19, CPM, RPS8, RPL38, COX6B1, RAB8B, CALCOCO2, PTPRC, STAT2, RBM5, RPL9, IAPP, MXRA7, HSP90B1, TLK1, SERF2, LPIN3, VAMP5, SLC25A6, GOLGA3, SH3KBP1, PNRC2, UBC, SLC35F6, WBP11, WDR26, ZFP36L1, AMFR, METTL9, TADA3, IRAK3, PSTPIP2, FOXJ3, ARLN, RPL7A, GPX1, MGAT1, SKA1, NASP, DNAJC10, LARP1, RAB5IF, FAM107B, MED29, INMT, CAPZB, PAK2, FUS, PSMC1, IFITM3, ZNG1A, PPP3CA, CBX3, CPPED1, CDC42, ISG15, PJA2, DRAM2, GK5, GLTP, PSME1, EPC1, SRSF9, UXT, CD33, UBR2, AHNAK, CCDC88A, VSIG1, RAC1, ERICH1, MED10, CYFIP2, OGT, GNL3L, VAMP3, TRA2A, RREB1, TAF9, PRNP, PLEKHA2, UQCRFS1, RPS18, SNRPD2, CNBP, ALDH2, PTPN2, NCOA4, UBL5, CCL4L2, LDHA, HCLS1, NDUFB9, DAPP1, SHISA5, SNRNP27, SOAT1, NUCLEOLIN, LMAN2, LAMTOR1, MYD88, SRSF10, PLSCR1, COA3, PSME3IP1, FBXO6, RBBP4, MCFD2, IFNGR1, TMEM179B, SIX4, ALOX5AP, EIF4A2, GPBP1L1, TRIM58, LAMTOR4, BID, TMEM212, PARP14, RABGAP1L, ICAM1, SRSF7, DCP1A, FAM177A1, IGLL5, ERH, IL32, LDLR, PDCD4, SNRPD1, MRPL20, SMARCE1, KPNB1, USP3, USP4, ACTR2, ARID1A, BRIP1, POLD4, NDUFA7, SRSF4, FUNDC2, CD2, RBM39, ZSCAN22, NF2, DNAJC21, RPS14, TNRC6B, CBFA2T2, CDC26, AKIP1, TRIM38, FBXO11, CCNL1, LAMTOR2, COXFA4, GTF3C6, NFKBIZ, EMP3, NEDD8, OSER1, FRG1, GNL3, RASSF5, GDE1, LYRM2, NDUFB8, NAIP, HSPA9, ZFX, MS4A10, UBE2R2, LSM14A, SCARF1, CLU, MIS18BP1, ARMC8, THEMIS2, ATP5MJ, PTCHD4, DNTTIP2, ARIH2, SHOC2, RIOK3, VPS53, JARID2, ZNF394, MBOAT1, CD63, EIF4E2, H2AZ1, CYLD, IFI44, RPL31, ADIPOR1, FLCN, CPSF6, IFI30, SNIP1, PDIA3, UBA52, RNASE6, H2AZ2, HNRNPD, RPS25, PLK3, GABARAPL2, MRFAP1, SLC31A1, PSMC4, EIF5A, SLC11A1, IST1, MPEG1, PTEN, PPP1R3B, PDIA6, NFKBIA, TAF1D, CTSH, SIRPB2, NDUFV2, CPVL, NMNAT1, ILF2, LLPH, TFDP2, KDM5A, RPL26, GEMIN8, PPIB, ENAH, TARDBP, ARPP19, SPCS3, DIS3, PSMD9, FGD4, ROMO1, SETD2, APLP2, KCNE3, C17orf75, PEX13, FXN, ARPC4, GPCPD1, UBE2V1, DDX6, HNRNPH1, AP3S1, ARHGAP9, CSNK1A1, PAIP2, SSH2, EEF2, AKR1A1, COMMD1, ZEB2, MRPS16, UBL3, ZNF587, PSPC1, PURB, STMP1, DSTN, RNF114, CLIC1, H3-3B, MRPL54, RAB7A, NKTR, DCP2, KLF6, MS4A6A, TIAL1, MYL6, NUCKS1, SSR4, ZBTB3, CMPK1, IRAG2, AASS, ANXA1, LUC7L3, HBEGF, NAGK, EMB, CR1, SMS, CREB1, PSMA2, IER3IP1, PCDH11X, HBP1, BLVRB, MTMR6, DNAJC15, ITGAX, SPATS2, ZNF714, ATP5F1A, PFDN5, SORL1, HNRNPL, RPL14, CD96, CLDND1, TIPE1, HIPK1, JAK1, CAMK2D, YWHAQ, CAPN2, NFE2L2, ANKHD1, CASP4, UFD1, SHOX, TMEM33, GTF3A, ATP5F1B, ALOX5, ARL4C, S100A9, LEPROTL1, RACK1, MANEAL, NDUFB6, CDC42SE2, CHST6, BORCS7, ALDOA, ARID2, SH3BP2, C9orf72, ZSWIM1, FAR1, RPS28, PGAM5, JUN, SRA1, TUBB, MLH3, TUFM, PABIR3, RAB24, ARL4A, RPL36, CCL3L1, POLR2F, EIF4A1, RPS15A, RBM43, SSBP1, FOSB, COMMD2, RPL39, RNF144B, KIAA1143, IL10RA, HAUS3, TMEM50B, EIF4G2, FBXO27, RPL5, ATRX, SNX6, PHYHD1, RPL35A, NPC2, RNF213, ASAH1, UBQLN1, TSPO, SKA2, PPBP, CIRSR, DIAPH1, PGCKA1, CD83, ARHGAP45, POU2F2, DDX17, RBM25, NINJ1, POLR1G, KIN, HLA-DRB1, PTGER4, DDX60L, CARD19, CCDC69, QKI, HNRNPA1, PICALM, MAP3K1, RHOF, CD82, IVD, SULF2, CARD16, SAMSN1, RNF141, MCF2L2, IL17RD, FAU, PPM1A, HLA-C, NXN, METTL21A, SBNO1, EP300, ANAPC15, FXR1, GLS, CTSA, UQCR11, EFHD2, FYTTD1, STIM2, NDUFA9, SRGN, C11orf58, MOG, CHMP3, HNRNPH3, SIVA1, SFXN1, ATP6V0E1, CAPZA2, ZFP36L2, CMTM6, MATR3, PRR13, MIEN1, IQGAP2, NOTCH2, MRPL53, USP15, ARF1, OSBPL2, GDI2, S100A6, PABPC4, SLC20A1, PPP1R2, TTC3, ZNF785, SIGLEC14, CD93, PTTG1IP, SNX10, MAP1LC3C, MYL12B, COX17, MRPS21, BCL2A1, PNPO, OSTF1, TNFRSF1B, GTPBP10, GLIPR2, AP1S3, COTL1, IFNGR2, RBM17, PTPRE, ELOC, NDUFA6, COMMD8, BCL10, TSC22D2, CEP63, WDR82, CREBRF, ZDHHC3, SLA, RPL37A, ANP32E, SEC62, ITM2B, AAK1, ZNF652, TNFAIP8, BIRC3, CHURC1, CSTB, ZNF638, VPS13C, CCL4L1, M6PR, MAP1LC3B, LPP, PA2G4, MICU1, PPID, FOS, SRSF6, DFFA, VMA21, MREG, ATP5PO, LYN, MANBA, ZBTB43, CCNH, ERCC5, ARHGAP26, HYCC2, VSTM4, CFL1, CYB5D2, PCMT1, GATAD1, MTIF2, ZDHHC2, ASB6, PPP2R3C, HK2, C19orf53, SRP14, ENSA, SAR1A, RPS12, RPL15, MYH9, SMYD4, RPL36A-HNRNPH2, RPS15, EIF4H, MTRFR, PLP2, CDC40, COX5B, GSTP1, PATJ, AFG2A, RNASEH2B, RBM48, RAP1B, COX14, CSTA, BLVRA, SRP19, DUSP6, USP1, POLH, PSMB10, KIF3A, SMG1, DNAJA1, MEFV, MFSD1, DAP3, ATF6, TNFAIP8L2-SCNM1, TUBB1, MAX, CTNNB1, USP9X, FERMT3, IFRD1, SF1, HNRNPK, RAB2A, SMAP2, INIP, MYCBP2, TNRC6C, HLA-E, MS4A7, CD53, UQCRQ, TATDN3, CALM2, RTN3, DOCK11, ZFAND5, IFITM1, CD46, CD84, PNN, SPTLC1, PRDX5, DESI1, S100A4, CNOT2, TRMT112, TARS2, RASSF4, LRRFIP1, EXD1, LAPTM5, WDR83OS, ATF3, CAPNS1, GPX4, SERPINA1, XAF1, GNG5, SNAP23, IGSF6, MRI1, EIF1, CANX, CEP41, PHAX, LAPTM4A, AGMAT, EVI2A, PFN1, ITGB1, CZIB, SSB, PAN3, NBPF10, ATP5F1C, ZC3H11A, RAB1A, SRGAP2C, RPLP2, IFITM2, STX11, GPBP1, PPP1R7, HNRNPR, ANAPC11, MEA1, SAT1, TTPAL, ZBED11, COQ10B, SF3B6, RPS3A, GTF2H5, APOL2, RUFY3, NUTF2, CLTA, CASP1, RAB21, PSMB6, IRAK1, EVI5, HSD17B11, ADD3, BUD31, PPP1R15B, NDUFS6, BTG1, TAGLN2, HBB, BLOC1S2, DPP9, CALR, HLA-A, TENT5A, RRP7A, DNAJC2, CD55, CNPY2, TGOLN2, KRR1, UTRN, F11R, TOR1AIP2, MMS22L, ADAM17, KIF1C, PCM1, MACROH2A1, WSB1, NXF1, OTUD1, FBXL5, NUP214, SWAP70, TENT5C, TSNAX, ATP1B3, MS4A1, ECH1, ANXA11, BIRC6, DARS1, RNF41, PPP1R15A, ARF4, BNIP3L, PSMB5, PXMP4, TNFSF13B, RPS13, EXOSC1, H2AC19, YTHDC1, ARGFX, NBPF15, TM7SF3, SPRED1, RNF181, PPP1R12A, HINT3, ATP5MC2, KPNA4, ARF5, RAB18, TMEM59, PSMA4, MTCH1, TPM3, WHAMM, RPL32, RPL22, ILF3, CCL5, CTSB, LDHB, TMEM41B, TLN1, CEP104, CREBBP, METTL8, SAP18, RPS2, NDUFB4, SLC35E3, GSTO1, TENT4B, CBX5, KBTBD2, GNE, RNF138, SNU13, NUMB, USP7, TMEM205, ISCU, ALDH1A1, CD52, RNF7, IRAK4, SMARCA2, TXNDC15, JAML, NIPBL, NCF2, BRWD1, RBM41, DTX3L, EIF3D, EEF2K, PER2, PIK3R5, PDLIM5, YES1, KIF1B, PRCP, RPL36AL, CARD8, SLC38A2, TNFAIP2, IRGQ, SRSF8, TMEM258, USP8, CABP4, STX16, COMMD9, ARSB, CD14, CHMP2B, SARAF, NDUFB5, ERP29, SNX14, SKIL, RPL10A, EIF3E, FKBP15, NDUFS7, LBR, OGA, SIRPB1, TAF8, PRDX3, NUFIP2, SLC39A11, TM9SF2, TAOK3, SLC7A7, ARPC3, PLXNC1, GJC1, RTF1, SPTLC2, SUMO1, HCK, CYP4V2, ZC3HAV1, CNOT9, C1orf174, KIF18B, ADPGK, MRPS11, KMT2E, ATP5MG, PCYOX1, SMC5, NAA38, WDR43, TPI1, ARL6IP5, RNASEH2C, ARIH1, PAPOLA, JAK3, SENP5, BCL6, ENTPD4, AGFG1, NDUFB1, ANXA2, AFTPH, HLA-DQB1, CYRIA, PRF1, TMEM120B, NAP1L1, VDAC2, TUBA1B, TNFSF10, IKZF1, SPECC1, ZNF738, NONO, UBE2L6, SNRPE, RBM34, MAP4K4, MORF4L1, LST1, ZNF480, HYPK, ATCAY, NUDT4B, RNASE2, REPS2, UBE2L3, ARHGAP15, CFP, PSMB8, CD99, EIF1AX, SP100, TIMP1, GTF2H2C, TIMMDC1, ZFR, GMFG, PSMA7, NMT2, EIF4EBP2, CYP51A1, SULT1A1, FSAF1, CHRAC1, DDOST, ELMOD1, RAC2, GTF2E1, TRA2B, ANKRD36B, MAT2A, CCNI, SLC60A2, APRT, SRRM1, SOX4, ATP5MF, RPS9, ARID4A, COX6C, IRS2, TBCA, MDH2, RDH11, ADAT1, FYB1, FOXK1, USP10, PIK3AP1, HIF1A, TMX1, SHROOM1, ELOVL5, NT5DC3, YWHAB, GNB4, MAP3K7CL, FAM91A1, RPS6KA3, SRSF2, IFI6, UQCRH, SNX2, TKT, TFRC, PPM1B, UBXN1, SP140L, DEK, AP4S1, PSAP, PSIP1, GRSF1, CXCL8, HEATR5A, BCLAF1, R3HDM2, BNIP2, RAB11A, MPP1, WSB2, IK, RFT1, GRK3, ZDHHC20, FAM111A, MAPK1, ISY1, TRIM22, SFPQ, MIGA1, RPS11, SERPINB6, ADI1, SERP1, EPSTI1, SLTM, BTG2, TIMM13, PCDHB9, RPL19, SAR1B, MT2A, CFD, MIMS2, CHP1, IL10, CD163, TCIRG1, RNPS1, RPS6KA1, TMEM35B, FGD3, CIB1, JTB, SMC3, PSMA6, IFNAR1, YWHAZ, ANKRD44, NUP50, METTL2A, EIF3C, RBMX, RBM3, AP1S2, SUMF2, CCT5, STK4, BCL11A, CCBE1, CCT6A, HFE, SMIM14, NUP43, FBXL20, DDX5, RELL1, EML4, RANBP2, DDIT3, TSPAN14, ACAA1, ZMAT1, SELENOK, CDS2, MTPAP, FAM114A1, ZRANB2, CLEC12A, RBP7, C15orf40, IPO9, CIRBP, MCL1, RPN1, GSTM3, TMSB4X, SDCBP, NUDC, HINT1, ACTR10, NDUFA12, PCDH11Y, LILRA5, CCDC142, RPS26, WASF2, TMED2, KLF2, SPCS1, COP1, PTCD3, FGR, SRSF11, JAK2, MYO1F, KRTCAP2, TMEM50A, B2M, SLU7, JMJD1C, SMCHD1, STK17B, DUT, DGUOK, ZFP14, SEC63, PPIF, RBM47, PF4, CYTIP, ZNF526, SUPT4H1, RABGGTB, PPIG, RPL7, FFAR2, GZMA, KCTD12, DYNC1LI2, SNRPB2, EEF1G, DYNLT1, PAFAH1B1, TPP2, EIF3F, N4BP2L2, HLA-DMB, RSL24D1, NUDT19, C1orf56, CRX, KLF3, RAN, RAP1GDS1, SERPINB1, GRN, LAMP2, L2HGDH, FLVCR1, PSMA5, PSMB1, ARL8B, LILRB3, DYRK1A, LIMS1, ECHS1, SLC35E1, SLC9A7, LARP4B, FXYD5, ATG12, ZFAND2A, PILRA, TMEM192, EIF3A, MYADM, SF3B2, CLINT1, RNF222, SF3A3, CXorf38, HNRNPF, TTC14, DDX51, PLAC8, ACAP2, ITSN2, FCGR2A, SEMA4F, RPL30, CD48, PPIL6, ASH1L, KARS1, PPP1CB, TIMM8B, SPC25, ARAP2, ETNK1, PRRC2C, VPS28, RGS1, HSPA5, IDH3B, PSMB7, TUT7, SRI, LAIR1, HMGN1, NPIPB3, MTMR11, B4GALT1, PPT1, HOOK3, BCL2L2-PABPN1, ARF6, IL10RB, CSDE1, SUB1, PTMA, CCNY, METAP2, SNX18, UBA3, UQCRC2, ANKRD10, MAP3K2, JPT1, NRDC, FPR1, ARHGAP1, SREK1IP1, RAD1, RNF130, UBB, PPA2, LAP3, G0S2, RESF1, ZNF207, HAVCR2, EID1, RPS3, PRP4K, PHB1, TMBIM6, EIF2S1, ATP5PF, SKAP2, ACTB, H3-3A, ZNF292, POU5F1, DDX46, HNMT, NACA, ANAPC16, MARCKS, SPIB, ARPC2, PFDN1, RAD23B, MTHFS, RGS2, COX7A2L, PPP2R2A, SYNRG, UBE2J1, MOB3A, PRKD3, OTUD3, RXRA, EIF3M, TRAPPC2, NGDN, ATP5PD, TIMP2, COPS9, ZCRB1, RNPEP, MPHOSPH8, IFIT3, MICAL3, CYP1B1, RPL13, PPP1CC, CD36, FASTKD2, SEC11A, LGALS3, RCSD1, COX5A, NEMF, CNTRL, RBMS1, CCAR1, PIKFYVE, TM2D3, HIGD2A, HNRNPM, EMC4, SLC31A2, SLC25A32, NOL9, MYL12A, FCN1, CEBPD, USF3, PRMT2, SUSD6, RAF1, AK2, ELAPOR1, FAM120A, RAB31, TVP23C, CHCHD2, ENTPD1, NR4A2, LSM1, TIGAR, COPA, RPS21, MAFB, MOCS3, GOLGA4, SLC35E2B, PYCARD, TOX4, EIF1B, CYRIB, VCAN, ARPC5, UPF3A, SNAP29, CRCP, USP47, RNF139, CASP10, CALHM6, EIF5, NOSIP, ATG14, GNAS, RPL11, PHF14, OSBPL8, HNRNPDL, RPS17, LGALS8, FBLIM1, OTULINL, LRRN4CL, RASSF2, SPAG7, SH2B3, SDE2, EIF4E, FUBP1, HCST, RPS29, CIAO2A, TBCCD1, NDUFA2, GUK1, PTGES3, PSMA1, CORO1C, LSM7, CEP350, SCAI, LYZ, FUT1, SDAD1, ATP5PB, HMGB1, DCTN3, KTN1, RPSA, KIAA0319L, LRRC27, GOSR1, TCP1, MX2, GBP5, PPP4R3A, UBE2D3, VTI1B, MIER1, HECA, EDF1, OGDH, ZNF865, GTF2A2, TADA2B, TRMT9B, DCUN1D2, TRIR, FCGRT, RICTOR, TPT1, RAB33B, RSF1, ANP32A, ARRB2, PAG1, CTSZ, RNASEK, RNF149, PCBP2, DNAJC7, IRF2BP2, CASP2, KMT2C, PRDX6, RAB6A, MRPL33, SP3, ZFP36, SOD2, MR1, EAPP, RPL10, TMEM107, CDKN1A, OAZ1, SH3BGRL3, NPEPPS, CALM3, ICAM3, FBXO45, HSPD1, NDUFA11, HELZ, CCL3, EIF1AD, SATB1, PTPN6, CSNK2B, NDUFC2, NKG7, MGAT4A, TMEM170B, LYST, UTP23, HMGN2, ORC4, IBA57, ATP6V1G1, ATF4, XPNPEP3, DNAJC3, ELK4, HLA-DRA, ZNF793, BRI3, WDR55, S100A10, GPI, CD47, TMED5, TMBIM4, ZXDC, KIDINS220, HDAC2, CCL3L3, UBALD2, MTFMT, PHC3, HSBP1, GGA2, SMIM19, MDM2, VPS4B, NCF1, IFI16, GZMB, CAP1, CLK1, SH3GLB1, BRD2, RBX1, TOMM22, PHPT1, MAGOH, PIGX, NDUFA13, FYRD1, BTN3A2, RPS24, CAPG, SF3B1, AKIRIN2, WAC, CNOT7, PLEKHB2, GSTK1, RPS6, RPN2, C1orf162, PDK3, CUX1, PSMD4, GLRX, OGFOD1, UQCR10, LCP1, YME1L1, RPL27, MRPS18A, DCAF10, ATXN3, DNAJC8, SIK1, PTAFR, PCGF5, EIF2A, SNRPD3, MPPE1, HSPA4, ZDHHC7, ME2, SLC25A5, UPK3BL1, IL1RN, FBXL18, CDC42EP3, CLTC, KLF10, PHACTR2, CAPZA1, ANKRD11, LSM3, TUBA1A, FGL2, COX19, REEP5, ZCCHC2, PACS2, SYF2, RHOB, ATOX1, FTL, TBXA2R, AZIN1, ZNF264, RPS23, SELENOH, UGGT1, FCER1G, CTBP1, RNF125, THRAP3, TAX1BP1, RASSF3, USP34, CPT1A, ADA2, MAGT1, RAB29, PTBP3, F13A1, CHMP2A, PRPF40A, IL6R, NDUFAB1, PUM1, COX7B, PSMC6, CIAO1, GALM, VAPA, EREG, RPL27A, PSME2, ZNF445, STARD7, BLOC1S1, CAVIN2, MXD1, RPS10, ALG1, S100A12, RIOK1, TRAF3IP3, RMDN1, CRTAP, CWC25, TRIB1, TCF4, CHMP4A, NDUFB10, HEXB, METRNL, U2AF1, AXL, CCNL2, THOC2, GATD1, WDR45, RPS16, TMEM87A, CSGALNACT2, NCOR1, ARID1B, SLC2A3, NBPF14, PRR11, PSMB4, RPL13A, ABL2, EPCIP, BCAS2, RNF13, ITGB2, ZNF483, SOD1, CCDC59, MGST3, ZSWIM7, RAB3D, TALDO1, DSTYK, ID2, ACTG1, ABI1, TPM4, KREMEN1, CRK, EXOSC6, CD302, COX6A1, PPP6R3, SLC14A2, ETF1, AP2S1, TAGAP, EIF2S2, CHMP1B, EXPH5, LITAF, EIF4EBP1, NWD1, RAB3B, PGD, NDUFC1, TBC1D15, GNB1, RETREG2, SON, GFOD2, RAMAC, FNBP4, DBT, CLEC7A, S100A8, SYAP1, FGD2, POLR2L, COX18, MIF, HEBP2, NANS, UHMK1, TMA7, KPNA6, NUAK2, U2SURP, KCTD20, DAND5, TOP2B, LY96, PDS5B, CDC42SE1, SPAST, ETS1, STYX, SCPEP1, AIMP1, TPP1, EIF3K, CRIP1, LRPAP1, KHDRBS1, DDX21, HADHB, KIF5B, OPHN1, HNRNPC, FOXP1, AP1G1, ANAPC5, SPN, TOMM7, NLRP12, MLLT6, ZNF124, HSH2D, CDA, TRIOBP, EZR, UQCRC1, BIRC2, CCR1, NDUFS5, POGLUT3, RBM4, LGALS1, CDV3, DPH3, TOMM6, GNS, PSMC2, DNAAF10, VHL, GHITM, SCAF11, CTSC, ZNF490, DNAJB6, UBE2I, RPL18A, EMP2, DMXL2, ERP44, PRKX, GNG11, ENPP1, CD74, UBE2B, AOAH, TP53INP1, IL7R, DHTKD1, RPL37, PGPEP1, PTGS2, MBP, DEGS1, PDE4C, MBD2, SNRPA1, TXNDC17, KLF13, ZNF655, APOL6, KCNA7, RBIS, NSA2, USP33, TSPYL1, GLUL, THBS1, CSF2RA, RPL4, HLA-F, OR7D2, RPL36A, ZMIZ1, SELENOT, SRSF5, ZYG11B, CKLF, ADAR, SMU1, EGR2, CAMLG, OAS1, PHACTR4, MDH1, C5orf24, CCDC12, XBP1, MEGF9, YY1, DBI, ZFAND6, EIF4G3, GREB1, SIGLEC10, UBXN4, RILPL2, SELENOS, SLC4A8, ZBTB1, CYCS, BTF3, SAP30BP, NPM1, LILRA2, VAMP8, MRPL14, GPR65, GNAI3, GAPDH, IRF8, PDE6A, DCTN5, RLIM, CALM1, INSR, SNX27, TMED10, PSMD12, ST8SIA4, ENY2, LAMTOR5, MTMR9, HIGD1A, SSR3, MIDN, ITGAM, TAF7, TLR4, OXA1L, HM13, SMAD2, LETM1, RPL3, PLCXD1, MKLN1, LRRK2, SPCS2, UBE2D1, ATP5MC1, CD164, MORF4L2, BZW1, CACYBP, PDE4B, APPL1, GPSM3, NDUFB2, SELL, TNFAIP3, TERF2IP, ODF2L, RSRP1, UBE2E3, CLEC2D, DDX3X, PIK3R1, AGTPBP1, DYNLRB1, XRCC6, PCMTD1, SUMO3, ACOX1, PMAIP1, SKP1, ADCY7, RPL28, EEF1A1, HLA-DPA1, BLOC1S6, SF3B3, TTC39C, NBPF11, POLR1D, IL2RG, POLR2K, CNIH4, TES, ORAI2, LILRB1, ATP5MC3, ABHD15, CAST, EIF2S3, SEL1L, DUSP2, ITGAL, RNF207, PRKAR1A, SNRPC, EAF1, XIAP, PET100, BECN1, PLEKHM3, TPMT, RSRC2, IER2, PARK7, SHISA9, PGAM1, APOBEC3D, ANXA5, ERBIN, PIN4, NAP1L4, CD300E, HP1BP3, UQCRB, P3H4, RBM26, CYBB, RTN4, NFKBIB, CYP20A1, ITPRIP, MCTS1, INSIG1, C9orf78, MTDH, IER3, KLRD1, NDUFB7, FKBP14, SMARCA5, TREM1, MAVS, VASP, WDR1, TMCO1, CD69, UPP1, TMEM219, FAM204A, NDUFV3, TXNIP, RRP15, DOCK8, WTAP, PIK3CD, VNN2, KCMF1, RBM8A, SCP2, SNW1, CUTA, NLRP3, COX7C, CST3, XRCC5, AHR, AREG, CCL4, CWC15, NAMPT, EAF2, ZNF516, DNAL1, GOLGA2, MAP3K13, RPLP1, FKBP1A, STAT1, PDCD6IP, SEC61B, CCT8, ARID4B, APOBEC3A, EMC3, ARPC1B, MAPK1IP1L, PIP4K2A, SPATS2L, FLI1, HADHA, RABAC1, ZC3H12D, TSC22D3, LSM12, EIF3L, IL13RA1, SEC61G, RBMS2, HSP90AA1, PABPC1, ATP5IF1, NLRC3, POLR2G, PSMB3, CACUL1, ATP5F1E, TMEM123, NRIP3, LILRA6, HSPA8, LTA4H, DENR, SBDS, COX4I1, GPR82, RPL17, HLA-B, YBX1, COX8A, CD86, GLIPR1, CXCL2, LRTOMT, TLR2, HNRNPA2B1, RUNDC1, SLC24A4, EWSR1, MACF1, HYDIN, ECT2, CCNDBP1, PHIP, VSIR, MPC2, RAP1A, ANKRD12, KGD4, SPOP, CHD7, CELF2, DENND6A, SLC25A3, TOMM20, YBX3, MICOS10, KCNJ11, TSTD1, C2orf68, TIMM17A, SCARB2, NOL7, NME2, OST4, PNPT1, TLCD2, STEAP2, FAM162A, GPR155, S100A11, NHP2, SSR1, PCBP1, EEF1D, EEF1B2, VDAC1, RAD21, GRB2
